Paper: PMC11965047
Source: Rummagene, which extracts columns of genes from supplementary tables. Genes are given as human symbols even where the study used another organism, and not in the table's order.

Column: 12672_2025_2213_MOESM2_ESM.xlsx-Table_S1-table_S1_anoikis-related_genes
Genes (492): ABHD2 ABHD4 ABL1 ACP1 ACTB ACTG1 ADAMTSL1 ADCY10 AFAP1L1 AFP AKT1 AKT2 AKT3 ANGPTL2 ANGPTL4 ANKRD13C ANXA2 ANXA5 APOBEC3G AR ARHGDIA ARHGDIB ARHGEF7 ATF2 ATF4 BAD BAG1 BAG4 BAK1 BAX BCAR1 BCL2 BCL2L1 BCL2L11 BCL2L15 BCL2L2 BDNF BID BIN1 BIRC3 BIRC5 BLNK BMF BMI1 BMP6 BNIP3 BNIP3L BRAF BRCA1 BRCA2 BRMS1 BSG BST2 BUB1 BUB3 C5AR1 CALR CASP10 CASP2 CASP3 CASP6 CASP8 CASP9 CAV1 CBL CCAR2 CCDC178 CCDC80 CCN1 CCN2 CCN6 CCND1 CCR7 CD151 CD24 CD36 CD44 CD63 CDC25C CDC42 CDCP1 CDH1 CDH2 CDH3 CDK1 CDK11A CDK11B CDK2 CDKN1A CDKN1B CDKN2A CDKN3 CDX2 CEACAM1 CEACAM3 CEACAM4 CEACAM5 CEACAM6 CEACAM8 CEBPB CEMIP CENPF CFLAR CHEK2 CHUK CLDN1 CLDN18 CLIC4 CLU CMA1 COL13A1 COL4A2 COPS5 CPEB2 CPT1A CRABP2 CRIPTO CRYAB CRYBA1 CSK CSNK2A1 CSPG4 CTBP1 CTNNA1 CTNNB1 CTNND1 CTTN CXCL12 CXCL14 CXCL8 CXCR4 CYCS DAP3 DAPK1 DAPK2 DLG1 DNMT1 DOCK1 DOK2 DYNLL2 E2F1 EDA2R EDAR EDIL3 EEF1A1 EEF2K EFHD2 EGF EGFR EHMT2 EIF2AK3 ELANE ELAVL1 ELK1 ENDOG EPHA2 EPHB6 ERBB2 ERBB4 ETV4 EZH2 EZR F10 F3 FADD FAS FASLG FASN FBLIM1 FER FGF2 FN1 FOXA1 FOXC2 FOXO3 FYN GDF2 GKN1 GLI2 GLO1 GLUD1 GNE GRHL2 GSK3B GSTP1 GZMB HAVCR2 HGF HIF1A HK2 HMCN1 HMGA1 HMOX1 HOXA10 HRAS HRC HSP90B1 HSPA1A HSPB1 HTRA1 HTRA2 HTRA3 ID2 IDH1 IFI27 IGF1 IGF1R IKBKG IKZF3 IL17A IL1RAP IL6 ILK INHBB INSR IQGAP1 IRF6 IRX1 ITGA2 ITGA3 ITGA4 ITGA5 ITGA6 ITGA8 ITGAV ITGB1 ITGB3 ITGB4 ITGB5 ITPRIP JUP KDM3A KDR KIF14 KIF18A KL KLF12 KRAS KRT14 LAMA3 LAMB3 LAMC2 LATS1 LATS2 LCK LDHA LGALS1 LGALS3 LGALS8 LMO3 LPAR1 LRP1 LTB4R2 LTF MAD2L1 MAOA MAP2K1 MAP2K2 MAP3K1 MAP3K7 MAPK1 MAPK10 MAPK11 MAPK14 MAPK3 MAPK8 MAVS MCL1 MDM2 MEGF11 MERTK MET MGAT5 MMP11 MMP13 MMP2 MMP3 MMP9 MNX1 MSLN MTA1 MTDH MTOR MUC1 MUC4 MYBBP1A MYC MYH9 MYO5A NAT1 NDRG1 NFE2L2 NGF NKX2-1 NKX3-1 NOS2 NOTCH1 NOTCH3 NOX4 NQO1 NRAS NRP1 NTF3 NTRK1 NTRK2 NTRK3 OCLN OGT OLFM3 ONECUT1 PAK1 PAK2 PAK3 PAK4 PARP1 PBK PCNA PDCD4 PDCD6IP PDGFB PDGFRA PDGFRB PDK4 PDPK1 PECAM1 PHB1 PHLDA2 PIK3C2B PIK3CA PIK3CB PIK3CG PIK3R1 PIK3R2 PIK3R3 PIN1 PIP5K1C PITPNC1 PLAT PLAU PLAUR PLG PLK1 PPARG PPP1R13B PPP2CA PPP2R1A PPP2R2A PPP2R2D PPP2R5A PRDM1 PRDX1 PRDX4 PRKACA PRKCA PRKCI PRKCQ PRKD1 PRP4K PTEN PTGS2 PTHLH PTK2 PTK2B PTK6 PTPN1 PTPN11 PTRH2 PXN PYCARD QSOX1 RAC1 RAC3 RACK1 RAD9A RAF1 RANBP9 RB1 RBFOX2 RBL2 RELA RHOA RHOB RHOC RHOG RHOQ RIPK1 ROCK1 ROR1 RPS6KA1 RPS6KA3 RPS6KB1 S100A11 S100A4 S100A7 SATB1 SBSN SCRIB SDCBP SEMA7A SERPINA1 SERPINB1 SERPINB5 SERPINE1 SESN1 SESN2 SESN3 SETD2 SFN SFRP1 SH3GLB1 SHC1 SIK1 SIK2 SIRPA SIRT1 SIRT3 SIRT6 SKI SKP2 SLC2A1 SLC2A2 SLC39A6 SLCO1B3 SLPI SMAD4 SMAD7 SMARCE1 SNAI1 SNAI2 SNCG SOD2 SP1 SPHK1 SPIB SPINK1 SPP1 SPTA1 SRC SRPX2 SRSF3 STAT3 STK11 STK38 TAGLN TCF7L2 TFDP1 TGFB1 TGFBR3 THBS1 THY1 TIAM1 TIMP1 TJP1 TLE1 TLE5 TLN1 TLR3 TNC TNFRSF10B TNFRSF12A TNFRSF1A TNFSF10 TP53 TP63 TP73 TPM1 TPP2 TRAF2 TRIM31 TSC2 TSG101 TUBB3 TWIST1 UBE2C UCHL1 USP11 USP9X VEGFA VPS37A VTN WNT2 XAF1 XIAP XRCC5 YAP1 YWHAZ ZBTB7A ZEB1 ZEB2 ZG16B ZNF304 ZNF32

Column: 12672_2025_2213_MOESM3_ESM.xlsx-table_S1-table_S2_11-ARGs_and_their_correlation_coefficients
Genes (11): BRCA2 BST2 CD24 CRABP2 EDA2R HMGA1 IKZF3 NAT1 NTRK3 PTK6 SPIB
